Gene lists read by software from the paper's tables and supplementary files (Rummagene). Names were converted to human gene symbols, whatever the organism studied; row order is not kept.

Genes (12): SFTPB, FTL, MT-CO3, MT-CYB, ACTB, MT-CO2, EEF1A1, SFTPA2, MT-ND4, MT-ND2, MT-CO1, ACTG1
Column: CMMM2022-3049619.nxml--gene_name
Caption: 3348; 2 and padj | logFC | > <0.05 the difference of molecular has 1922(**Table 1**)  Differentially expressed genes in HTSEQ-count data of VIM-AS1MT-CO1SFTPBMT-ND4MT-RNR2MT-CO3ACTBIGHG1MT-CO2EEF1A1FTLSFTPA2MT-CYBMT-ND2ACTG1

Paper: PMC9124071
